Paper: PMC5845222
Source: Rummagene, which extracts columns of genes from supplementary tables. Genes are given as human symbols even where the study used another organism, and not in the table's order.

Column: 13287_2018_793_MOESM9_ESM.xlsx-CM_control-gene_name
Caption: 4260 circRNAs identified in hiPSC-CMs [18]. As shown in Fig. 5a, a total of 8**9**  Table S5. Presenting circRNAs detected in both hiPSC-CMs and human heart tissues (XLSX 40 kb)
Genes (604): AASS, ABCD3, ABI1, ABR, ACVR2A, ADAM32, ADAMTS6, ADD3, ADGRL2, ADGRL3, AFF1, AGFG1, AGTPBP1, AKAP10, AKAP11, AKAP12, AKAP13, AKAP6, AKT3, ALMS1, ALPK2, ANKH, ANKIB1, ANKRD12, ANKRD17, APBB2, APC, APLF, APOOL, ARFGEF1, ARFGEF2, ARHGAP10, ARHGAP12, ARHGAP26, ARHGAP5, ARHGEF12, ARID1A, ARID1B, ARIH1, ASAP1, ASH1L, ASPH, ATF2, ATP2B4, ATP8A1, ATRNL1, ATRX, ATXN1, ATXN10, ATXN2, BACH1, BANP, BARD1, BAZ1B, BBS9, BCLAF3, BIRC6, BMPR1A, BMPR2, BNC2, BNIP2, BPTF, BRAF, BRD10, BTBD10, BTBD7, C2CD5, C2orf15, CACHD1, CACNA1C, CACNB2, CADPS2, CAMK2D, CAMSAP2, CAP2, CARF, CBFA2T2, CBL, CBLB, CCDC126, CCDC47, CCDC7, CCDC91, CCNY, CCSER2, CCT2, CDC16, CDC27, CDC42BPA, CDC73, CDIN1, CDK13, CDYL, CEP135, CEP192, CEP70, CEP83, CGNL1, CHD2, CHD7, CHD9, CLASP1, CLEC16A, CLIP1, CLNS1A, CMYA5, CNOT6L, COBLL1, COG2, COG6, CORIN, CORO1C, CPAP, CPSF6, CREBBP, CRKL, CRY2, CSGALNACT2, CSNK1G1, CSNK1G3, CTCF, CYP2J2, DCLK2, DCUN1D4, DEK, DENND1B, DENND4A, DENND4C, DENND5B, DHX36, DLG1, DMD, DNAH14, DNAI4, DNAJC16, DNAJC2, DNAJC3, DNAJC6, DUSP16, DYNC2I1, ECPAS, EEA1, EFCAB13, EGF, EHBP1, EIF4G3, EIF5B, ELF2, ELK4, ELP3, EMILIN2, EMSY, EPB41L2, EPS15, EPSTI1, ERBB2, ERBIN, ERC1, ERCC4, ESRRG, ETNK1, EVI5, EXOC2, EXOC6B, EYA1, EYA3, EZH1, FAM114A2, FAM120A, FAM120B, FAM13B, FAM193B, FAM228B, FAM53B, FARSA, FARSB, FASTKD1, FAT1, FBXO38, FBXW7, FER, FGD4, FGD6, FHOD3, FILIP1, FIP1L1, FMC1-LUC7L2, FNDC3B, FNIP1, FOCAD, FOXJ3, FOXK2, FOXP1, FPGT-TNNI3K, FRMD4A, FUT8, GAB1, GALNT7, GAPVD1, GDI2, GFM2, GFPT1, GLE1, GLG1, GOLIM4, GON4L, GPBP1, GPBP1L1, GPR137B, GREB1L, GSK3B, GUCY1A1, HACE1, HDAC9, HDGFL3, HECTD1, HECW2, HERC1, HFM1, HIPK2, HIPK3, HIVEP1, HMBOX1, HOMER1, HOOK3, HP1BP3, HTT, HUWE1, IBTK, ICA1, IFTAP, IPO7, ISOC1, ITCH, KANK1, KANSL1, KANSL1L, KAT6B, KATNAL1, KATNAL2, KCNN2, KDM1A, KDM5A, KHDC4, KIAA0319L, KIAA1217, KLHL24, KLHL8, KMT2C, KMT2E, KPNA5, KRIT1, KTN1, LAMA2, LARP1B, LARP4, LATS1, LCLAT1, LCOR, LDB3, LDLRAD3, LIFR, LIN9, LMTK2, LNPK, LPAR3, LPP, LRBA, LRCH3, LRRC39, LRRFIP1, LTBP1, MACF1, MAGI1, MAML2, MAML3, MAN1A2, MAN2A1, MANBA, MAP2K4, MAP3K4, MAP4, MAP4K3, MAPDA, MAPK1, MAPK8, MAPK9, MBNL1, MBTD1, MCC, ME2, MED13, MEF2A, MGA, MIB1, MID2, MINDY3, MKLN1, MLH3, MLIP, MNAT1, MPZL1, MROH7, MSANTD3-TMEFF1, MTDH, MTHFD2L, MTUS1, MYBPC3, MYCBP2, MYH9, MYO9A, MYOCD, MYOM1, MYPN, MYSM1, N4BP2L2, NAB1, NBAS, NCOA1, NCOA3, NCOR2, NEBL, NECTIN3, NEMF, NF1, NFATC3, NFIB, NFIC, NID1, NIPBL, NLGN1, NLK, NSD1, NSD2, NSD3, NUP54, NUP98, OXNAD1, PAIP2, PALLD, PALM2AKAP2, PALS1, PAM, PAPOLA, PARD3, PARM1, PBX3, PCCA, PDCD4, PDE3A, PDHX, PDLIM5, PDS5A, PDS5B, PEAK1, PHACTR1, PHC3, PHF21A, PHKB, PHLDB2, PIAS1, PIAS2, PICALM, PIK3C3, PIK3R3, PKN2, PLCE1, PLCL1, PLCL2, PLD1, PLEKHA5, PLEKHM2, PLEKHM3, PLOD2, PNN, POLI, POPDC2, PPIL2, PPIL4, PPP1R12B, PPP1R13B, PPP1R21, PPP1R9A, PPP2R3A, PPP4R3A, PPP6R3, PRDM2, PRDM5, PRELID2, PREPL, PRKDC, PROX1, PRR4, PRRC2C, PSD3, PSEN1, PTK2, PTP4A2, PTPN4, PTPRA, PTPRK, PTPRM, PUM1, PXDNL, QKI, QSER1, RAB3IP, RAB7A, RAD23B, RALGAPA1, RANBP17, RANBP9, RARS1, RASSF8, RBBP8, RBM20, RBM23, RBM33, RBM39, RC3H2, RERE, RFC1, RHBDD1, RHOBTB3, RIMS1, RLF, RMDN2, RNF111, RNF216, RNF38, ROCK1, ROR1, RREB1, RSF1, RTN4, RUNX1T1, RUSC2, RYR2, SAMD4A, SANBR, SATB1, SBDS, SBF2, SCAF11, SCAF8, SCLT1, SCMH1, SEC24B, SEC31A, SEC62, SEC63, SENP1, SENP6, SETD2, SETD3, SFMBT2, SGMS1, SH3D19, SH3GLB1, SHOC2, SHPRH, SIPA1L2, SIRT5, SKIL, SLAIN2, SLC16A10, SLC20A2, SLC25A24, SLC33A1, SLC38A1, SLC38A9, SLC45A4, SLC8A1, SLCO5A1, SLF2, SMARCC1, SMG1, SOCS7, SORBS1, SORBS2, SOX6, SP3, SPATA7, SPECC1, SPECC1L, SPHKAP, SPPL3, SRBD1, SRPK2, SSH2, SSX2IP, STAG1, STAM, STK3, STK33, STK39, STOX2, STRN3, SUCO, SUMF1, SVIL, SYNE1, TARS3, TASOR, TBC1D1, TBC1D31, TBCD, TBCEL, TBX20, TCEA1, TDRD3, TECRL, TENT2, TET1, TET2, TJP1, TMEM116, TMEM165, TMEM232, TMEM245, TMEM50A, TMEM65, TMEM71, TMOD3, TMTC2, TNFRSF21, TNPO3, TNRC6C, TOP1, TRIM2, TRIM24, TRIM33, TRIP11, TRIP12, TRPM7, TSHZ2, TTN, TUBGCP5, TUT4, UBA2, UBAP2, UBAP2L, UBE2G1, UBE2K, UBE3A, UBE3D, UBN2, UBQLN1, UBR1, UGGT2, UGP2, UNC13B, USP3, USP34, VAPA, VCAN, VEZT, VMP1, VPS13D, VRK1, VWA8, WAC, WAPL, WDPCP, WDR20, WDR31, WDR7, XPNPEP3, XPO1, XPO4, XRN2, YPEL2, YTHDF2, YY1AP1, ZBTB10, ZBTB44, ZC3H6, ZCCHC2, ZCCHC4, ZCCHC7, ZDHHC21, ZFAND6, ZFR, ZFX, ZGRF1, ZMYM2, ZMYM4, ZMYM5, ZMYND11, ZMYND8, ZNF207, ZNF236, ZNF346, ZNF362, ZNF418, ZNF451, ZNF462, ZNF483, ZNF532, ZNF608, ZNF638, ZNF800, ZRANB1, ZZZ3

Column: 13287_2018_793_MOESM8_ESM.xlsx-ciRNA_vs_mRNA-gene_name
Caption: in the hiPSC-CM group, when compared with that in the hiPSC group. Additional file **8**  Table S4. Presenting circRNAs exhibiting distinguishing expression pattern with their linear parental transcripts in hiPSCs and hiPSC-CMs (XLSX 18 kb)
Genes (137): AASS, ABI1, ADAMTS6, AFF2, ALMS1, ANKIB1, ANKRD12, ANKRD26, APLF, ARHGAP10, ATXN1, AUTS2, BACH1, BNC2, BRAF, BRD10, BTBD10, C2orf15, CACNA1D, CBFA2T2, CBL, CCDC7, CCDC9, CDK13, CHD7, CHD9, CHN1, CPAP, CPSF6, CSNK1G1, CSNK1G3, DCLK2, DNAJC3, DNAJC6, DUSP16, ELF2, ELK4, EMSY, EPB41L2, ERBIN, EYA1, EYA3, EYA4, EZH1, FAM120A, FAM13B, FAM193B, FAT3, FBXW7, FGD6, FMC1-LUC7L2, FOCAD, FPGT-TNNI3K, GON4L, GPBP1, HIPK2, HIPK3, HTT, IBTK, ICA1, INTU, KANSL1, KATNAL2, KCNH7, KCNN2, KDM5A, KRIT1, LARP1B, LATS1, LCOR, LDLRAD3, LIFR, LMTK2, LPAR3, LRRC4C, MAML2, MAML3, MAN1A2, MAP3K4, MBD2, MFSD6, MGA, MSANTD3-TMEFF1, NCOA3, NEIL3, NFATC3, NSD3, PALM2AKAP2, PALS1, PHC3, PKN2, PLCL2, PLD1, PLEKHM3, PRDM2, PRDM5, PTBP2, PTPRA, RBM23, RBM33, REPS2, RNF168, RNF216, RNF220, RSRC1, SEC62, SFMBT2, SH3GL3, SIN3A, SIRT5, SLC25A28, SLC45A4, SP3, SPATA7, SPECC1, SPECC1L, STK3, STRN3, SUMF1, TBCEL, TENM3, TLE4, TMTC2, TNFRSF21, UBE2K, UBE3A, UBXN7, UNC13A, UNC13B, VWA8, WDR37, YEATS2, ZBTB44, ZC3H6, ZFAND6, ZMYM2, ZNF800

Column: 13287_2018_793_MOESM7_ESM.xlsx-Genes_with_2_fold_change-Genes
Caption: hiPSC-CMs. Based on the cutoff value at 50 RPKM, we identified a total of 12**7**  Table S3. Presenting differently expressed genes with at least 2-fold change in hiPSCs and hiPSC-CMs (XLSX 83 kb)
Genes (1187): A2M, AAMDC, AASS, ABI2, ABLIM1, ACAA2, ACADM, ACAT2, ACLY, ACSL3, ACTA1, ACTA2, ACTC1, ACTG1, ACTG2, ACTN2, ACTN4, ADAM9, ADAR, ADD3, ADGRL2, ADIPOR1, ADRM1, AHCY, AIDA, AK4, AKAP6, AKR1A1, AKR1B1, ALDH3A2, ALDOC, ALG3, ALG8, ALPK2, ALPL, AMD1, ANAPC11, ANKRD1, ANP32E, ANXA2, ANXA5, APELA, API5, APOBEC2, APOC1, APOE, APRT, AQP1, ARF1, ARF4, ARFGEF1, ARGLU1, ARHGAP1, ARHGAP35, ARHGEF9, ARID1A, ARID3B, ARL2, ARL6IP4, ARL6IP5, ARPC2, ARPC3, ARPP19, ASAH1, ASNS, ASPH, ASPM, ATF4, ATF7IP, ATG9A, ATIC, ATP13A3, ATP1A1, ATP1B1, ATP1B2, ATP1B3, ATP2A2, ATP2B4, ATP5F1A, ATP5F1C, ATP5F1D, ATP5IF1, ATP5MC2, ATP5ME, ATP5MG, ATP5MK, ATP5PB, ATP6AP2, ATP6V0D1, ATP6V0E1, ATP6V1E1, ATXN2L, ATXN7L3B, AURKB, B2M, BAMBI, BANF1, BASP1, BEX3, BGN, BMP5, BNIP3, BRD7, BRIX1, BRK1, BTF3, BTF3L4, BUB1, BUB1B, BUB3, BZW1, BZW2, C12orf75, C13orf42, C18orf21, C1QBP, C1orf198, CALCOCO1, CALD1, CALM1, CALR, CAMK2D, CAP2, CAPN1, CAPNS1, CAPZA1, CAPZB, CARM1, CASQ2, CAV1, CAVIN1, CBS, CBX1, CBX3, CCAR1, CCDC124, CCDC80, CCN2, CCNB1, CCNB1IP1, CCNC, CCND1, CCND2, CCNG1, CCNI, CCT3, CCT4, CCT5, CCT6A, CCT8, CD24, CD81, CD9, CDC20, CDC37, CDC42EP3, CDCA7, CDH1, CDH2, CDH3, CDKN1B, CEBPZ, CENPF, CETN2, CFL1, CHCHD1, CHD4, CHP1, CITED2, CKAP4, CKAP5, CKB, CKM, CKMT2, CKS1B, CKS2, CLDN6, CLDND1, CLIC4, CLNS1A, CLTA, CLTC, CMYA5, CNMD, CNN1, CNOT1, CNOT11, CNPY2, COL1A1, COL1A2, COL3A1, COL4A1, COPE, CORIN, COX5B, COX6B1, COX7A2, COX7A2L, COXFA4, CPNE5, CPSF3, CRABP2, CRIPTO, CRYAB, CS, CSE1L, CSNK1A1, CSRP3, CTCF, CTSC, CTSD, CTTN, CWC15, CXCL12, CYB5R3, CYBA, CYC1, CYCS, CYP2S1, DAAM1, DAB1, DAZAP1, DBN1, DCAF13, DCBLD2, DCTN3, DCTN6, DCTPP1, DDB1, DDOST, DDRGK1, DDX21, DDX46, DDX5, DEK, DES, DHCR24, DHCR7, DHX15, DHX9, DKK3, DLGAP5, DMKN, DNAJB6, DNAJC2, DNMT1, DNMT3B, DNPH1, DNTTIP2, DPPA4, DPY30, DRAP1, DSG2, DTD1, DUSP3, DUT, DYNC1H1, DYNLL1, DYNLT1, EBPL, ECH1, EDF1, EEF1A1, EEF1D, EEF2, EHD3, EHD4, EI24, EID1, EIF3A, EIF3B, EIF3D, EIF3E, EIF3G, EIF3I, EIF3J, EIF3K, EIF4A3, EIF4EBP1, EIF4G1, EIF5, EIF5A, EIF5B, EIF6, ELOF1, ELOVL6, EMC7, EMP2, ENO1, ENO2, ENO3, EP300, EPB41L2, EPCAM, EPHX1, ERP29, ESRP1, ETFB, ETV1, EWSR1, EXT1, FABP3, FABP5, FADS1, FADS2, FAM162A, FAM50A, FARSA, FASN, FAU, FBL, FBN2, FBXL7, FDFT1, FDPS, FGF12, FGFR1, FHL1, FHL2, FHOD3, FILIP1, FITM1, FKBP3, FKBP4, FKBP8, FLNA, FLNB, FLNC, FN1, FSCN1, FTH1, FTL, FUBP1, FXYD5, FXYD6, FZD1, FZD2, FZD7, G3BP1, GABARAP, GABARAPL2, GABRB3, GADD45GIP1, GAL, GALNT7, GANAB, GATA4, GATA6, GCSH, GDI2, GGA2, GJA1, GJA5, GLO1, GLRX3, GMNN, GMPS, GNAI2, GNAS, GNG12, GNG5, GNL2, GNL3, GOLGA4, GOLIM4, GOLM1, GOT1, GOT2, GPATCH4, GPBP1, GPC4, GPS1, GPX1, GPX4, GRAMD1A, GRN, GSK3A, GSTP1, GTF2I, GTF3A, GUCY1A1, H1-0, H1-2, H1-4, H1-5, H2AC11, H2AC12, H2AC15, H2AC16, H2AC17, H2AC25, H2AC4, H2AC6, H2AC8, H2AX, H2AZ1, H2AZ2, H2BC11, H2BC12, H2BC13, H2BC14, H2BC15, H2BC17, H2BC18, H2BC21, H2BC26, H2BC3, H2BC5, H2BC9, H3-3B, H3C10, H3C12, H3C2, H3C3, H3C6, H3C7, H3C8, H4C13, H4C16, H4C2, H4C4, HADHA, HAND2, HAX1, HCN4, HDDC2, HDGFL3, HELLS, HEPH, HIGD1A, HIGD2A, HIPK3, HMGA1, HMGB1, HMGB2, HMGB3, HMGCR, HMGCS1, HMGN1, HMGN2, HMGN3, HMGN5, HMMR, HNRNPA1, HNRNPA2B1, HNRNPA3, HNRNPAB, HNRNPC, HNRNPD, HNRNPDL, HNRNPF, HNRNPH1, HNRNPM, HNRNPU, HNRNPUL1, HOMER1, HRC, HSP90AA1, HSP90AB1, HSPA4, HSPA8, HSPB1, HSPB3, HSPB7, HSPD1, HSPE1, HTRA1, HUWE1, HYOU1, ICMT, ID3, IDH1, IDH3A, IDH3B, IFI6, IFITM1, IFITM2, IGF2BP1, IGF2BP2, IGF2BP3, IGFBP2, IGFBP3, IGFBP4, IGFBP5, IGFBP7, ILF3, ILK, IMPDH2, INHBA, INPP5F, IPO5, IPO7, IQGAP1, IQGAP2, ISOC1, ITGAV, IVNS1ABP, JADE1, JARID2, JMJD1C, JUP, KANK2, KARS1, KAT7, KDELR1, KDM3A, KDR, KHSRP, KIF1A, KIF20B, KIFAP3, KLHDC3, KLHL41, KNOP1, KPNA2, KPNB1, KRTCAP2, KXD1, L1TD1, LAMA2, LAMB1, LAMTOR4, LARP7, LBH, LDB3, LDHA, LDOC1, LGALS1, LGALS3BP, LHFPL6, LIMS2, LIN28A, LIPA, LMAN1, LMNB1, LMO7, LMOD2, LPCAT1, LRPPRC, LRRC10, LRRC39, LRRC8A, LRRN1, LSM1, LSM3, LSM4, LSM6, LSR, LTBP1, LTV1, LYPLA1, MAD2L2, MAP1LC3B, MAP2K2, MAP3K20, MAP4, MAPK6, MAPRE2, MARCKSL1, MAT2A, MATCAP1, MATN2, MATR3, MCM3, MCM4, MCM5, MCM6, MCM7, MDN1, MEA1, MED14, MEF2A, METAP2, METTL3, MFAP2, MFAP4, MFGE8, MFN2, MGAT5, MGP, MGST1, MGST3, MICAL2, MIS18A, MIX23, MKI67, MLF2, MLIP, MLLT11, MORF4L2, MRAS, MRFAP1, MRPL13, MRPL20, MRPL3, MRPL32, MRPL34, MRPL37, MRPS34, MSH2, MSH6, MSMO1, MT1E, MT1F, MT1G, MT1X, MT2A, MTA1, MTCH1, MTHFD1, MTHFD2, MTUS1, MTUS2, MXI1, MXRA7, MYADM, MYBL2, MYBPC3, MYC, MYCN, MYH10, MYH6, MYH7, MYH9, MYL12A, MYL2, MYL3, MYL4, MYL6, MYL7, MYL9, MYOCD, MYOM1, MYOZ2, NAA15, NAE1, NANOG, NAP1L1, NASP, NAV1, NAXE, NCAM1, NCAPD2, NDUFA12, NDUFA13, NDUFA3, NDUFA6, NDUFA8, NDUFAB1, NDUFAF2, NDUFAF3, NDUFB10, NDUFB11, NDUFB2, NDUFB5, NDUFS3, NDUFS5, NDUFS6, NDUFV2, NEBL, NEK7, NEXN, NHP2, NID1, NID2, NIPSNAP1, NIPSNAP2, NKIRAS2, NKX2-5, NME4, NNAT, NNT, NOB1, NONO, NOP10, NOP56, NOP58, NPC2, NPM3, NPNT, NPPA, NPPB, NR2F6, NREP, NT5DC2, NUCLEOLIN, NUDC, NUDT5, NUP155, NUP205, NUSAP1, OAZ1, OST4, OXCT1, P4HB, PA2G4, PABPC1, PACS1, PAICS, PALLD, PAM, PARM1, PARP1, PARP2, PAWR, PBX3, PCNA, PDAP1, PDE4DIP, PDIA4, PDIA6, PDK1, PDLIM3, PDLIM5, PDLIM7, PDZD11, PEA15, PEBP1, PEG10, PFKP, PFN1, PFN2, PGD, PGK1, PGRMC1, PHB2, PHC1, PHGDH, PHLDB2, PHPT1, PIAS1, PICALM, PIK3C2A, PJA2, PKIG, PKP2, PLCG2, PLCXD3, PLEKHJ1, PLK2, PLN, PLOD1, PLP2, PLTP, PMP22, PNN, PNRC1, PNRC2, PODXL, POLR1D, POLR2A, POLR2I, POLR2K, POLR3G, POPDC1, POPDC2, POSTN, POU5F1, PPA1, PPIB, PPIC, PPM1G, PPME1, PPP1CB, PPP1CC, PPP1R12B, PPP1R14B, PPP1R14C, PPP1R1A, PPP1R3C, PPP6R3, PPT1, PRDX2, PRDX3, PRDX5, PRELID1, PRICKLE1, PRKAR1A, PRKCSH, PRKDC, PRMT1, PROS1, PROSER1, PRP4K, PRPF38A, PRPF40A, PRPF8, PRR13, PRRC2C, PSAT1, PSIP1, PSMA2, PSMA4, PSMB1, PSMB5, PSMB6, PSMB7, PSMC6, PSMD1, PSMD2, PSMD3, PSMD4, PSMD6, PSMD7, PSMD8, PSME3, PTBP1, PTMA, PTN, PTP4A2, PTP4A3, PTPRF, PTPRZ1, PUM1, PUM3, PWP1, R3HDM1, RAB11B, RAB1A, RAB1B, RAB5A, RAB5B, RAB6A, RAB7A, RABAC1, RACK1, RAD23B, RAF1, RAN, RANBP1, RANBP9, RARRES2, RARS1, RASSF3, RBFOX2, RBM24, RBM25, RBMX, RBPMS, RBX1, RCAN2, RCC2, RCN2, RDH11, RESF1, RFC4, RHOA, RHOBTB3, RNF10, RNF115, RNF181, ROBO1, ROMO1, RPL10, RPL10A, RPL11, RPL13, RPL13A, RPL14, RPL18, RPL22, RPL23A, RPL24, RPL26, RPL27, RPL27A, RPL28, RPL29, RPL3, RPL31, RPL32, RPL34, RPL35, RPL36, RPL36AL, RPL37, RPL37A, RPL38, RPL39, RPL4, RPL6, RPL7A, RPL8, RPS11, RPS12, RPS14, RPS15, RPS15A, RPS18, RPS19, RPS2, RPS20, RPS21, RPS23, RPS24, RPS27, RPS27A, RPS28, RPS29, RPS3, RPS4Y1, RPS5, RPS6, RPS7, RPS8, RPS9, RPSA, RPSA2, RRAGA, RRBP1, RRM1, RRM2, RSL24D1, RSU1, RTL8A, RTL8C, RTN4, RTRAF, RUVBL1, RUVBL2, RYR2, S100A10, S100A13, SAE1, SALL2, SALL4, SARNP, SCAMP3, SCD, SCG3, SCGB3A2, SCP2, SCUBE3, SDC2, SEC11A, SEC11C, SELENOK, SELENOT, SEMA6A, SEPHS1, SEPTIN7, SERBP1, SERINC1, SERINC3, SERPING1, SERPINH1, SET, SF3A2, SF3B1, SF3B2, SF3B4, SF3B5, SFPQ, SFRP1, SFRP2, SH3BGR, SH3BGRL3, SH3GL1, SH3GLB1, SHC1, SINHCAF, SIPA1L2, SIVA1, SLC16A1, SLC1A5, SLC25A4, SLC25A5, SLC29A1, SLC2A3, SLC39A1, SLC39A10, SLC39A14, SLC3A2, SLC41A1, SLC44A2, SLC4A3, SLC71A1, SLC7A3, SLC7A5, SLC7A8, SLC8A1, SLIRP, SLMAP, SMARCA4, SMARCE1, SMC3, SMC4, SMPX, SMYD1, SMYD2, SND1, SNRNP70, SNRPA, SNRPA1, SNRPB, SNRPC, SNRPD1, SNRPD2, SNRPF, SNRPG, SNX5, SOD1, SORBS2, SOX2, SOX4, SPAG5, SPAG7, SPARC, SPHKAP, SPOCK1, SPRY2, SQLE, SRP14, SRP72, SRP9, SRPK1, SRPX, SRRM1, SRRM2, SRRT, SRSF7, SSB, SSBP1, SSBP3, SSR2, SSR3, SSR4, SSRP1, STARD4, STARD7, STC2, STING1, STIP1, STK24, STK39, STOML2, STRAP, STRIP2, STRN4, SUMO1, SUMO2, SUPT16H, SURF4, SVIL, SYNGR2, SYNPO2L, TAB2, TACC3, TAF10, TAF15, TAF1D, TALDO1, TARDBP, TARS1, TAX1BP1, TBX20, TBX5, TCAP, TCEA3, TCEAL9, TCERG1, TCOF1, TEAD1, TECRL, TERF1, TES, TGFB1I1, TGM2, THBS1, THRAP3, THY1, TIMCC, TIMP1, TIMP2, TIMP3, TKT, TMA7, TMBIM6, TMEM14C, TMEM176A, TMEM205, TMEM258, TMEM50B, TMOD1, TMSB10, TNFRSF12A, TNNC1, TNNI1, TNNI3, TNNT2, TNPO1, TNS1, TOB1, TOMM5, TOMM7, TOP1, TOP2A, TP53, TP53INP2, TPM1, TPM2, TPM3, TPT1, TPX2, TRAP1, TRAPPC1, TRIM28, TRIM55, TRIM71, TRMT112, TTC3, TTLL12, TTN, TUBA1A, TUBA1B, TUBB, TUBB2B, TUBG1, TUFM, TXNIP, U2AF1, UACA, UBA2, UBA3, UBA52, UBE2A, UBE2E3, UBE2H, UBE2L3, UBE2S, UBL5, UBR4, UBR5, UCHL1, UGP2, UNC45B, UPF3A, UQCRC1, UQCRH, USP44, USP9X, UTP3, VAMP3, VAT1, VCAN, VCP, VDAC3, VIM, VKORC1, VLDLR, VPS25, VPS29, VPS35, VRK1, WBP11, WDR43, WDR74, WDR75, WEE1, WFDC2, WLS, XBP1, XIRP1, XPO1, XPO4, XPOT, XRCC6, XRN2, YIPF3, YTHDF3, YWHAB, YWHAE, YWHAG, YWHAQ, ZFAND6, ZFP36L1, ZMIZ1, ZNF121, ZNF146, ZNF207, ZNF208, ZNF281, ZNF532, ZNF724, ZNF883, ZNF91, ZSCAN10
